Paper: PMC8946927
Source: Rummagene, which extracts columns of genes from supplementary tables. Genes are given as human symbols even where the study used another organism, and not in the table's order.

Column: entropy-24-00314.nxml--Brain_Region
Caption: in other brain areas, especially in the frontal area and the occipital area. In **Table 1**  Summary of t-test results in different brain regionsLCZCRCLFZFRFLOZOROLPZPRPLTRT
Genes (8): BLOC1S3 CALR CREBZF HEPHL1 LTA LTF POMT1 RGN
